Paper: PMC4993559
Gene lists read by software from the paper's tables and supplementary files (Rummagene). Names were converted to human gene symbols, whatever the organism studied; row order is not kept.

Column: jep-8-011.nxml--Kinase
Caption: Pacritinib inhibited kinases in several unrelated families in the <50 nM range (**Table 1**)  Kinase inhibition profile for pacritinib at 100 nM concentrationaJAK-associated kinasesJAK1JAK2JAK2 (V617F)FLT3FLT3 (ITD)FLT3 (D835Y)TYK2JAK3Non-JAK tyrosine kinasesTRKCTNK1ROS1c-kitc-srcCSF1R (c-fms)Nontyrosine kinases of interestHIPK4IRAK1
Genes (10): FLT3 HIPK4 IRAK1 JAK1 JAK2 JAK3 NTRK3 ROS1 TNK1 TYK2
